Paper: PMC12333944
Source: Rummagene, which extracts columns of genes from supplementary tables. Genes are given as human symbols even where the study used another organism, and not in the table's order.

Column: jciinsight-10-192929-s088.xlsx-Data_File_S1__Proteins_after_f-T_Gene_names
Genes (308): A1BG, A2M, ABI3BP, ADAMTS1, AFM, AGA, AGRN, AGT, AHSG, ALDOA, AMBP, APLP1, APLP2, APOA1, APOA2, APOA4, APOC3, APOD, APOE, APOH, APP, ASAH1, ATP6AP1, ATP6AP2, ATRN, AZGP1, B2M, B3GALNT1, B4GALT1, B4GAT1, BLMH, BTD, C1QB, C1QC, C1R, C1S, C2, C3, C4A, C4B, C5, C6, C7, C8A, C8B, C8G, C9, CADM1, CADM2, CALML5, CALR, CASP14, CD14, CD44, CDH2, CDHR1, CFB, CFD, CFH, CFHR1, CFI, CHGA, CHGB, CHI3L1, CHL1, CHRDL1, CLN5, CLU, CLUL1, CNDP1, CNTN1, COL18A1, COL2A1, COL6A1, COL9A2, COL9A3, COLEC12, CP, CPAMD8, CPB2, CPE, CPQ, CPVL, CRTAC1, CRYGS, CST3, CSTA, CTSA, CTSD, CTSF, CTSL, CTSZ, CUTA, DAG1, DKK3, DPP7, DSG1, DSP, ECM1, EFEMP1, EFEMP2, ENO1, ENPP2, EPDR1, F10, F12, F2, F5, FABP5, FAM3C, FBLN1, FBN1, FCGBP, FETUB, FGA, FGB, FGG, FN1, FRZB, FSTL1, FSTL4, FSTL5, FTH1, FUCA1, FUCA2, GAPDH, GC, GGH, GM2A, GNS, GOLIM4, GOLM1, GPLD1, GPX3, GRIA4, GSN, GSTP1, H4C1, HABP2, HBB, HELZ2, HEXA, HEXB, HGFAC, HP, HPX, HRG, HSP90AB1, HSPA13, HSPA5, HSPG2, HTRA1, HYOU1, IGF2, IGFALS, IGFBP2, IGFBP5, IGFBP6, IGFBP7, IL6ST, IMPG1, ITIH1, ITIH2, ITIH4, ITIH5, JUP, KLKB1, KNG1, LBP, LCAT, LCN1, LCN2, LDHA, LGALS3BP, LMAN2, LRG1, LRIT1, LRP2, LTBP2, LTF, LUM, LYZ, MAN2A2, MANBA, MFAP4, MINPP1, MYOC, NAGA, NCAM1, NEGR1, NELL2, NEU1, NGFR, NPC2, NRCAM, NRP1, NRXN3, NTM, NUCB1, OAF, OPTC, ORM1, ORM2, PAM, PAPLN, PAPPA2, PARK7, PCOLCE, PCSK2, PEBP1, PEBP4, PGK1, PGLYRP2, PIGR, PIK3IP1, PIP, PKM, PLG, PLOD1, PLTP, PLXDC2, PLXNB2, PON1, PPIA, PRDX1, PRELP, PRKCSH, PROS1, PRSS35, PSAP, PTGDS, PTN, PTPRJ, PTPRS, PTPRZ1, QPCT, QSOX1, RARRES1, RARRES2, RBP3, RBP4, RELN, RNASE1, RNASE4, RNASET2, RS1, RTBDN, S100A7, S100A8, S100A9, SAG, SCG2, SCG3, SDF4, SELENOP, SEMA3B, SEMA3F, SEMA4B, SEMA7A, SERPINA1, SERPINA3, SERPINA4, SERPINA5, SERPINA6, SERPINA7, SERPINB12, SERPINB3, SERPINC1, SERPIND1, SERPINF1, SERPINF2, SERPING1, SERPINI1, SEZ6, SEZ6L2, SFRP2, SHBG, SIAE, SOD1, SOD3, SPARC, SPARCL1, SPOCK1, SPON1, SPP1, TF, TGFBI, TGM3, THBS4, TIMP1, TIMP2, TMEM132A, TNC, TNR, TPI1, TPM3, TPP1, TRH, TTN, TTR, TXN, VASN, VCAN, VGF, VIM, VTN, WIF1, YWHAZ

Column: jciinsight-10-192929-s088.xlsx-Data_File_S2-list_of_DEGs-FeatureID
Genes (109): ACSS1, ADAM28, ADAMTS12, ADAMTS7, ADD2, AMTN, ANKRD46, ANKRD52, ARRDC3, ASF1B, ATP13A5, ATP2B2, BCO1, BMF, BSN, CDC6, CDKN1C, CHST2, COL11A1, CPE, CRYBA1, CRYBG1, CTNNAL1, CYP4V2, DNAJC3, DPYS, DTL, DUSP26, E2F1, EIF4A2, FAM13A, FAM167A, FAXDC2, FHOD3, FIBCD1, FLVCR2, GALC, GPD1, GRIK3, HNMT, HNRNPL, HSD17B11, ID1, ID3, INAFM2, LEFTY2, LEPROTL1, LETMD1, LINGO2, LIPG, LOC122455342, LRP2, LRP8, LRRC32, MAB21L2, MAN2A1, MCAM, MEST, MFGE8, MKI67, MMP11, MMP14, MYBL2, NDRG1, NDST1, NECAB1, NEURL1B, NFASC, NOG, NTNG1, P2RY1, PALM, PCSK7, PDE2A, PLXNC1, PPP2R5D, PTGR3, RDH11, RDH5, RHOB, RHOU, RPE65, RRM2, S1PR1, SARAF, SASH1, SCARA3, SELENOP, SERPINB9, SLC16A12, SLC16A4, SLC20A1, SLC39A12, SLC4A10, SLCO1A2, SNED1, SOSTDC1, SPON1, ST3GAL5, STMP1, TCOF1, TMEM255A, TOB1, TP73, TPM4, TPX2, UGT8, YPEL3, ZBED1
